Paper: PMC11992244
Source: Rummagene, which extracts columns of genes from supplementary tables. Genes are given as human symbols even where the study used another organism, and not in the table's order.

Column: 41398_2025_3338_MOESM2_ESM.xlsx-Supplemental_table_4-Deregulated_microRNA_target_genes_frontal_and_temporal_brain_regions
Genes (274): ABCA2, ABCB1, ABCC5, ABCG2, ACADM, ACVR1, ACVR1B, ADIPOR2, AGO1, AGO4, AGPAT2, AKT1, ALCAM, ALOX5, AMFR, APC, APP, ARHGDIA, ARID1A, ARID4B, ARIH2, ARRB2, ATG4D, ATP1B1, ATP5F1B, ATXN1, AZIN1, BACE1, BAG5, BASP1, BAX, BCAR1, BCL6, BECN1, BMI1, BMPR2, CAMTA1, CASP3, CASP9, CAST, CBL, CBX5, CCKBR, CCND1, CCND2, CD22, CD34, CD47, CDC34, CDC7, CDK4, CDK8, CDK9, CDKN1A, CDKN1B, CEBPB, CEP20, CNDP2, CNOT4, CNST, COPS5, CORO1A, CPEB1, CREB1, CSF1, CTDSP2, CTNNB1, CTNND1, CUL5, DEDD, DHFR, DICER1, DNMT1, DNMT3A, DPYSL2, DUSP1, E2F6, EDN1, EGR1, EGR3, EIF2S3, EP300, ERCC3, EWSR1, FAF1, FBXW7, FEN1, FGFR3, FMR1, FNDC3A, FOS, FRY, FSCN1, FURIN, GADD45A, GALNT1, GRB2, GRK4, GRSF1, H2AX, H3-3A, HDAC1, HIF1A, HIPK1, HIPK3, HMGA1, HMGB1, HNRNPDL, HRAS, HSP90AA1, IGF1R, IMPDH1, INSIG1, ITGA3, ITGAV, ITGB1, KAT2A, KAT2B, KCNH2, KCNQ5, KHSRP, KIT, KLF13, KLF6, KMT5A, KRAS, LDHA, LDHB, LMNB2, LRRC8A, MAF, MAP3K5, MAP3K9, MAP4K4, MAPK1, MAPK14, MAPK4, MARK2, MBD6, MCL1, MCM4, MCRS1, MDM4, MECP2, MED28, MEF2D, MEN1, MIS12, MLEC, MLH1, MSMO1, MT1M, MTOR, MTUS1, MXD1, MXI1, MYLIP, N4BP1, NCAN, NCSTN, NDFIP1, NDST1, NEFM, NF2, NLK, NOB1, NOTCH1, NPEPL1, NR4A2, NRAS, P2RX7, PAK1, PARP1, PBX3, PCNA, PDGFRB, PDIA6, PDPK1, PGRMC1, PHLPP1, PIK3CB, PIK3R3, PIM1, PIN1, PKM, PMEPA1, PPP1R10, PPP2R5E, PRDX3, PRDX6, PRKAA1, PRKAB1, PRKCA, PRMT5, PRPF38A, PRPS1, PSAP, PTEN, PTPRF, RAB13, RAB14, RAB40C, RAB5A, RAC1, RAP2A, RAVER2, RB1, RGMA, RHOA, RHOB, RNASE1, RPS6KA3, S100A8, SATB1, SERP1, SERPINB9, SFRP1, SGSM3, SH3PXD2A, SIVA1, SKI, SLC16A1, SLC16A2, SLC20A1, SLC2A1, SMAD4, SMARCA5, SMARCB1, SNX19, SNX6, SOCS3, SOX9, SP1, SRCIN1, SRF, SRSF11, ST13, STAT1, STAT3, STAT5B, STMN1, STX16, SUZ12, TF, TFCP2, TGFB1, TGFBR2, TJP1, TMED7, TNK2, TOM1, TOP1, TRIM11, TTC9C, TUSC2, UBC, UBE2F, UHRF2, USP34, VHL, VIM, VPS4B, WNK1, WWP1, XBP1, XIAP, ZBTB4, ZEB1, ZEB2, ZFP36L1, ZMPSTE24, ZNF317, ZNF513, ZNRD2

Column: 41398_2025_3338_MOESM2_ESM.xlsx-Supplemental_table_4-Unnamed_2
Genes (87): ABCB1, ABCC5, ABCG1, AGO2, AGO3, APC, ARHGAP32, AURKA, BDKRB2, BDNF, BECN1, BMPR2, CAMTA1, CCDC6, CCNA2, CCNB1, CDH1, CDK6, CDKN1A, COL1A1, CRK, EGFR, ERBB4, ETV6, FGF2, FMR1, FNDC3A, FOXO1, GALNT1, GDF5, GSK3B, HBEGF, HMGB1, HNRNPD, IGF1, IGF2BP3, IL1RAP, IL36R, IL6, IRAK1, IRAK4, KIT, KLHL11, MAF, MAPK1, MCRS1, MMP16, MMP9, MYO6, NFKB1, NOTCH1, NOVA1, NR4A2, PAX8, PDCD2, PDGFRA, PDPK1, PIK3R3, RAF1, RARB, RASA1, RB1, RET, S100A12, SIRT1, SLC2A1, SLC5A5, SMAD2, SOX4, SOX5, SOX6, SP1, SPRED1, SPRY1, TJAP1, TJP1, TLN2, TLR4, TRAF6, TWIST1, UBE2F, UHRF1, VIM, WNT4, YY1AP1, ZNF117, ZNRF3

Column: 41398_2025_3338_MOESM2_ESM.xlsx-Supplemental_table_7-Frontal_C9ORF_Brain_expressed_genes
Genes (645): ABCG2, ABRACL, ACOT7, ACTB, ACTN1, ACTR2, ADD3, ADH5, ADI1, AGO4, AGRN, AIFM1, AIMP1, AKR7A2, AKT1, ALCAM, ALDH3A2, ALDH5A1, ALDH9A1, ALPL, AMOT, ANAPC16, ANKFY1, ANKRD13A, ANLN, ANTXR1, AP1G1, AP1S2, APC, APH1A, APP, ARF6, ARFIP2, ARGLU1, ARL6IP5, ARL8B, ARPC3, ASB6, ASNS, ASPH, ATG2B, ATG3, ATL2, ATP13A1, ATP1A1, ATP5F1B, ATP6V1C1, ATP6V1H, ATPAF1, ATXN10, AXL, BAG5, BASP1, BCL2L2, BCL6, BIRC2, BMI1, BMPR2, BNIP3, BOD1, BPNT2, BRI3BP, BRMS1, BRPF3, BTG2, BTRC, BUD31, C3orf18, CAB39, CAB39L, CALU, CAMK1D, CAMTA1, CARHSP1, CASP3, CAT, CCDC137, CCDC43, CCDC6, CCDC82, CCN1, CCN2, CCND1, CCND2, CCND3, CCNG1, CCNT2, CCT2, CD81, CD82, CDC25B, CDC27, CDC37, CDC42, CDC42BPB, CDH2, CDK5, CDK5RAP3, CDKN1A, CDKN1B, CDKN2D, CEBPB, CFL2, CHD4, CHTOP, CIAO1, CIAO2B, CIAPIN1, CISD2, CKAP5, CLIC4, CLINT1, CLTA, CLTC, CMSS1, CNDP2, CNN3, CNNM3, CNOT12, CNOT9, COLGALT1, COPS3, COTL1, COXFA4, CPEB4, CPNE3, CRAT, CSE1L, CSF1R, CSNK1A1, CTNNA1, CTNNB1, CTNNBL1, CTNND1, CTSA, CUL4B, CUTA, CUX1, CX3CL1, DAG1, DBN1, DCAF7, DCUN1D2, DDB1, DDRGK1, DDX17, DDX21, DDX6, DEGS1, DEK, DFFA, DHCR24, DHX40, DICER1, DNAJB1, DNAJC19, DNM2, DNMT1, DOCK1, DPP7, DRAP1, DTD1, DUT, DVL3, ECH1, ECI1, ECPAS, EEF1A2, EFEMP1, EFEMP2, EFNB2, EIF2B5, EIF3A, EIF3E, EIF3F, EIF3G, EIF3I, EIF3J, EIF4B, EIF4E2, EIF4G2, EPAS1, EPB41L2, EPHX1, EPRS1, ERBIN, ERGIC1, ERMP1, ERRFI1, ESRRA, ESYT2, EXOC2, EXOC3, EXOC7, EXOSC2, EZR, FADS1, FAM120A, FAM199X, FAM3A, FAM3C, FAR1, FBXW7, FDFT1, FEN1, FGFR1, FKBP3, FLNA, FLNB, FLT1, FMNL2, FOS, FOXJ2, FOXJ3, FOXO3, FSCN1, FUBP1, FUBP3, FYRD1, FZD7, GABARAPL1, GATM, GBF1, GET1, GHITM, GIT1, GJA1, GLG1, GMFB, GNA13, GNAS, GOLM1, GOLPH3, GOLT1B, GPC1, GPM6B, GPT2, GRB2, GRPEL1, GSK3B, HACD2, HACD3, HADHB, HAX1, HDAC11, HDGF, HECTD1, HEY1, HIF1A, HIP1R, HIPK2, HIVEP2, HLTF, HMGA1, HMGB1, HMGCR, HNRNPA3, HNRNPL, HSD17B12, HSDL1, HSP90AB1, HSPA1B, HTRA1, IDI1, IER3IP1, IFITM1, IFNGR1, IL13RA1, IL17RB, INA, INPP5F, INTS10, IPO8, IRS2, ITGB4, ITPR1, JAG2, JARID2, JUN, JUNB, KAT2B, KBTBD2, KDM1A, KHSRP, KIF21A, KIT, KLHL5, KPNA2, KRAS, KRCC1, LAMP2, LARS1, LASP1, LDOC1, LEMD3, LETM1, LIN7C, LONP2, LPAR1, LPGAT1, LPIN1, LPL, LRP1, LRRC40, LRRC59, LSM3, LUC7L2, LUC7L3, LYPLA2, M6PR, MACROH2A1, MAP1LC3B, MAP2K1, MAP2K4, MAP3K10, MAP3K12, MAP3K4, MAP3K9, MAPK1, MAPK14, MARCKS, MAT2A, MAT2B, MATR3, MAVS, MAX, MCAM, MCCC2, MCL1, MCM7, MECP2, MEF2A, METAP2, MFF, MGLL, MIF, MLH1, MMUT, MORC3, MPP2, MRPL16, MRPL18, MRPL4, MRPS27, MRPS34, MRPS9, MRS2, MSH2, MSI2, MTDH, MTHFD1, MTNAP1, MTOR, MTREX, MUS81, MXI1, MYG1, MYO10, MYO5A, MYO6, MYRF, MYT1, NAA50, NARS1, NASP, NCKAP1, NDRG2, NES, NEU1, NFATC2IP, NFE2L2, NFYC, NHERF2, NIPSNAP1, NMD3, NOB1, NOLC1, NOSIP, NOVA1, NR3C1, NRAS, NSA2, NSDHL, NTRK2, NUCB1, NUCKS1, NUP42, NUP62, OSBPL9, OXCT1, P3H3, PACSIN2, PACSIN3, PAK2, PALD1, PALLD, PATJ, PAXBP1, PBXIP1, PCNT, PCYOX1, PDAP1, PDCD10, PDGFRB, PDIA3, PDPR, PDXDC1, PDXK, PEA15, PEBP1, PELI1, PFDN2, PFDN4, PGRMC2, PHB1, PHC2, PHGDH, PICALM, PIK3R1, PINK1, PIP4K2C, PKD1, PKIA, PLIN3, PLK2, PLXND1, PNPLA8, PNPT1, PODXL, POLE3, POLE4, POLR2C, PPA2, PPM1F, PPM1G, PPP2R2A, PPP3CA, PRDX3, PRKAR1A, PRKCA, PRKCI, PSAP, PSAT1, PSEN1, PSIP1, PSME3, PTEN, PTGES2, PTMS, PTN, PTP4A2, PTPN23, PXN, QKI, QRICH1, RAB11FIP2, RAB14, RAB22A, RAB2A, RAB34, RAB40B, RAB5A, RAB5C, RAB6A, RAC1, RAD23B, RAF1, RAN, RAPGEF2, RARS1, RBM22, RBM42, RBPJ, RCN2, RETSAT, RHEB, RHOA, RING1, RMND5A, ROCK2, RPA1, RPL39, RPRD1A, RRAGA, RTF2, RTKN, RTN3, RXRA, S100A11, S100A16, S1PR1, SACM1L, SAMHD1, SAP30L, SCAMP1, SCD, SDCBP, SEC24B, SECISBP2, SEL1L, SEMA7A, SEPTIN11, SERINC3, SERP1, SET, SFRP1, SH3PXD2A, SHC1, SHMT2, SKI, SKIC3, SLAIN1, SLC30A1, SLC6A8, SLC7A1, SMAD7, SMARCA4, SMARCD2, SMURF1, SNAP29, SNX6, SOCS7, SOX2, SOX9, SP1, SPARC, SPCS1, SPIN1, SPRY2, SPTBN1, SPTLC1, SRCIN1, SRPK2, SRSF2, SSRP1, SSX2IP, STAG2, STAT1, STAT3, STIM1, STX5, SUPT5H, SURF4, SYPL1, TAB2, TAC1, TBC1D9, TBCA, TCEA1, TCF12, TCF4, TECR, TFCP2, TGFBR2, TGM2, THOC7, TIMM13, TIMM50, TJP1, TLE4, TM7SF2, TM9SF3, TMBIM6, TMED2, TMED7, TMEM167A, TMEM9B, TMT1A, TMX3, TNPO1, TOB2, TOMM20, TOMM34, TPD52, TPM3, TPP2, TPRKB, TRAK1, TRAM1, TRIM27, TRIO, TRMT1, TSC1, TSLIG3B, TSPAN3, TUBA1B, TUG1, TUSC2, TWF1, TXNDC12, TXNIP, TXNRD1, UAP1, UBA2, UBA3, UBE2D2, UBE2D3, UBE2H, UBE2J1, UBE2J2, UBQLN1, UBQLN2, UBR4, UBTD2, UBXN1, UFL1, UGP2, UGT8, UPF2, UQCRFS1, USP4, USP47, VAMP3, VBP1, VEZF1, VHL, VIM, VPS18, VPS35L, VPS36, VPS4B, VPS51, WASL, WBP1L, WDFY1, WDR11, WDR77, WNK1, WNT10B, WWC1, XIAP, XPC, XPO1, XRCC1, YARS1, YES1, YWHAZ, ZEB1, ZEB2, ZFP36, ZNF207, ZNF248, ZNF273, ZNF83, ZNRD2

Column: 41398_2025_3338_MOESM2_ESM.xlsx-Supplemental_table_7-Frontal_GRN_Brain_expressed_genes
Genes (542): ABCE1, ABHD11, ABHD12, ACADVL, ACP2, ACTB, ACTG1, ACTN1, ACTN4, ADAM15, ADAM9, ADAR, ADIPOR2, AGRN, AKAP12, AKT1, AKT2, AKT3, ALDH2, ALG2, AMFR, ANKFY1, ANKRD17, ANP32A, ANP32B, ANP32E, AP1B1, AP2S1, AP3D1, APEH, API5, APP, ARCN1, ARF4, ARGLU1, ARHGAP5, ARID1A, ARMC10, ARPC5, ARPC5L, ASH2L, ASPH, ATG4C, ATP13A1, ATP2B4, ATP6V0A1, ATP6V1A, ATP6V1B2, ATP6V1C1, ATP6V1E1, AXL, BACE1, BAG4, BAG5, BCCIP, BCL2L1, BCL2L2, BCL6, BLVRB, BMI1, BRI3BP, BRPF3, BTG2, BTRC, C12orf57, C1QBP, CAB39, CACNA2D1, CADM1, CALM1, CALM2, CALM3, CAMK2G, CAND1, CAP1, CAPN1, CAPRIN1, CASP3, CBX5, CCDC124, CCDC22, CCDC6, CCND1, CCND2, CD63, CDC42, CDC42BPB, CDH2, CDK9, CDKN1A, CDKN1B, CEBPB, CEBPZ, CERS2, CHL1, CHMP2A, CIT, CLTC, CNN3, CNOT12, CNOT6, CNST, COL7A1, COPB1, COPG1, COPS6, COPS8, COPZ1, CORO1C, COXFA4, CPOX, CPSF1, CRIP2, CRK, CRKL, CSNK2A2, CSRP1, CSTF3, CTBP1, CTDNEP1, CTNNB1, CTNND1, CTTN, CUL4B, CYLD, DAAM2, DBN1, DCAKD, DCTPP1, DDR1, DDT, DDX42, DDX5, DDX50, DDX6, DHX15, DICER1, DLG4, DNAJB1, DNMT1, DOCK3, DOLPP1, DPP7, DPY19L1, DPY30, DRAP1, DROSHA, DYNC1LI1, EBP, ECHS1, EDF1, EFNA1, EFR3A, EHMT2, EIF2AK2, EIF4G1, ELAVL4, EMD, EN2, EPB41L2, EPHA4, EPN2, ESYT1, EXOC2, EXOC3, EZR, FABP3, FADS1, FASN, FBXW7, FERMT2, FLNA, FLNB, FLOT1, FLOT2, FMN2, FMNL2, FN1, FNDC3A, FOS, FRG1, FTSJ1, FUBP1, FUBP3, FZD7, G3BP2, G6PD, GAB2, GAK, GAP43, GAPDH, GJA1, GNA13, GNAI1, GNAI2, GNB1, GNB2, GNG5, GOLGA7, GOLPH3, GPAA1, GPC1, GPD2, GPHN, GPS1, GRB2, GRM4, GSTO1, GTF3C6, H1-10, H3-3B, HACD2, HACD3, HACL2, HADH, HCN2, HERC2, HINT2, HMGB1, HMGCR, HNRNPA1, HNRNPA3, HNRNPD, HNRNPH1, HNRNPU, HP1BP3, HSD17B11, HSF1, HSP90B1, HSPA4, HSPD1, HYI, ID1, ID4, IGFBP7, ILF2, ILF3, IMPDH1, ING5, INPPL1, IPO8, IPO9, IRAK1, IRF2BPL, IRS2, IST1, ITGA6, ITGB1, ITGB4, JARID2, KAT2B, KCNQ2, KDELR1, KEAP1, KIF2A, KIF5B, KIT, KLF15, KMT5A, KRAS, L1CAM, LASP1, LDHB, LEMD3, LEPROTL1, LETM1, LGALS1, LGALS3BP, LIN7C, LONP2, LRP1, LRRC8A, LRRC8D, MACROD1, MAF1, MAFG, MAN1B1, MAP3K7, MAP4K3, MAPK1, MAPK3, MAPK8IP1, MAT2A, MATR3, MBNL2, MCAM, MCL1, MCM3, MCM7, MEF2A, MFN2, MMP24, MOB4, MPDU1, MPRIP, MRFAP1, MRPS27, MSH2, MTDH, MTOR, MTPN, MTX1, MYG1, MYO18A, MYO6, NACC1, NASP, NAT14, NCAM1, NCOR2, NCS1, NDUFS4, NELFCD, NFE2L1, NFE2L2, NHSL3, NIFK, NOC2L, NOVA1, NPTN, NRAS, NUMB, OAT, OCIAD2, ODR4, ORC3, OSTF1, OXCT1, P3H3, PACSIN3, PAFAH1B3, PAK1, PARP1, PAX6, PAXBP1, PBX2, PDCD10, PDGFA, PDGFRB, PDIA3, PER1, PFDN1, PGD, PGRMC2, PHLPP1, PICALM, PIGS, PIGT, PIK3R1, PIK3R3, PKM, PLPP3, PLS3, PLXNB2, PNN, POGK, POLR2I, POLRMT, PPA2, PPIA, PPIB, PPP1R13B, PPP2R2A, PPP2R5A, PPP4R3A, PQBP1, PRDX2, PRKAG1, PRKCB, PRKCE, PRMT5, PSAT1, PSIP1, PSME1, PSME3, PTBP1, PTEN, PTK2, PTMA, PTPN1, PTPRF, PTPRN2, PWP1, PXN, PYGB, RAB10, RAB14, RAB34, RAF1, RALB, RAP2A, RASA1, RASD1, RBM39, RBM42, RCC2, RELA, REV3L, RFC2, RGS5, RHOA, RHOB, RHOC, RIOK3, RNF7, RPRD2, RRBP1, RRM1, RRP36, RSRC2, S100A11, S100A16, S1PR1, SDC4, SEC11C, SEC16A, SEC61A1, SEC62, SEPTIN6, SERP1, SFXN1, SH3BGRL3, SH3GL1, SIAH2, SIGMAR1, SIRT2, SKIC3, SLC11A2, SLC16A1, SLC25A1, SLC25A22, SLC27A4, SLC29A1, SLC44A1, SLC75A1, SLC7A5, SMARCA1, SMARCA2, SMARCB1, SMARCD1, SNAPIN, SNCA, SND1, SNX6, SOX2, SOX9, SP1, SPARC, SPP1, SPRED1, SREBF1, SRF, SRI, SRRM1, SRSF1, SRSF10, SRSF11, SRSF4, SRSF5, SRSF6, SRSF7, SRSF9, SSNA1, SSR1, STAT2, STAT3, STXBP3, SUCLA2, SUGP1, SYMPK, SYNE1, SYPL1, TAGLN2, TARBP1, TASOR, TBC1D9, TBCD, TCEAL9, TELO2, THY1, TIAM1, TKT, TMEM132A, TMEM87A, TMSB4X, TNKS2, TOB1, TPD52L2, TPM1, TPM2, TPM3, TPM4, TRA2B, TRAF3, TRIB2, TRIM26, TSC1, TTC17, TUBB2A, TUG1, TWF1, TWF2, UBAC2, UBE2A, UBE2F, UBE2I, UBR5, UBTF, UGT8, UNC45A, USF2, USP1, USP28, USP33, VAMP7, VDAC1, VMP1, VOPP1, VPS51, WASF2, WASF3, WDFY1, WDR11, WDR26, WLS, XBP1, XIAP, XPO6, XPOT, YTHDC1, YTHDF2, YWHAQ, YWHAZ, YY1, YY1AP1, ZC3H11A, ZEB2, ZFAND5, ZFPM2, ZNF207, ZNF622, ZNF638

Column: 41398_2025_3338_MOESM2_ESM.xlsx-Supplemental_table_7-Frontal_MAPT_Brain_expressed_genes
Genes (80): ACVR1B, ADAR, AIFM3, ALDH5A1, APC, ARHGAP5, BNIP3, CBX1, CCDC6, CDK10, CLASP2, CMPK1, COXFA4, CPEB2, CSF1, CYLD, DDAH1, DENND6A, DICER1, DIMT1, DLL1, EEF1A2, EFNA3, EHD2, FGFRL1, FMR1, FOXN3, GPD1L, GSK3B, HECTD1, HIF1A, HIF3A, IGFBP3, INPP5A, ISCU, ITGB1, KCMF1, LDHA, LDHB, MCM3, MDGA1, MECP2, MIB1, MID1IP1, MNT, NCAM1, NES, NIPBL, NPTX1, NR3C1, P4HB, PAX6, PDGFRA, PIM1, PTAR1, PTBP3, PTEN, PTPN1, PTPN2, RAD52, RCOR1, SAV1, SCD, SDHD, SEH1L, SFRP1, SH3BGRL, SMAD4, SMCHD1, STAT3, STMN1, TFRC, TNPO1, TP53I11, UBQLN1, UVRAG, VMP1, XPA, ZBTB4, ZEB1
